Gene lists read by software from the paper's tables and supplementary files (Rummagene). Names were converted to human gene symbols, whatever the organism studied; row order is not kept.

Genes (6): C12orf57 C3 C4A C6 C7 C9
Column: ANIE-63-e202402413-s001.pdf-0-C1

Genes (6): C12orf57 C3 C4A C5 C6 C9
Column: ANIE-63-e202402413-s001.pdf-0-Te1; ANIE-63-e202402413-s001.pdf-0-C11

Genes (6): C12orf57 C2 C4A C5 C9 SUPT20H
Column: ANIE-63-e202402413-s001.pdf-0-C4

Paper: PMC11497234
